Gene lists read by software from the paper's tables and supplementary files (Rummagene). Names were converted to human gene symbols, whatever the organism studied; row order is not kept.

Genes (32): LAMB1, HSPG2, ADAM22, ALPP, IGFBP3, FOLR1, PSAP, IGF2R, GRN, MUC16, PPT1, CLU, GGH, COL12A1, TFPI, ANGPTL4, LCN2, ALCAM, LRG1, MSLN, HLA-C, PLAUR, LAMC1, DKK1, AXL, TIMP1, LUM, CTSD, NBL1, THBS1, L1CAM, ITGA1
Column: oncotarget-07-25315.nxml--Gene_name
Caption: reported to be associated with MDR of multiple cancers by searching in PubMed (Table **1**)  33 MDR-related glycoproteins with significantly altered glycoforms at one specific site ≥ 2TIMP1PSAPLAMC1L1CAMCLUFOLR1MSLNTHBS1HSPG2LCN2AXLHLA-CALPPCTSDIGFBP3ADAM22PPT1ALCAMGGHNBL1COL12A1LAMB1LUMDKK1PLAURITGA1ANGPTL4LRG1TFPIMUC16GRNhEMMPRINIGF2R

Paper: PMC5041906
